Paper: PMC8070820
Gene lists read by software from the paper's tables and supplementary files (Rummagene). Names were converted to human gene symbols, whatever the organism studied; row order is not kept.

Column: biomolecules-11-00572.nxml--Genes
Caption: were found to contribute to TRAIL resistance [62]. These aberrations and others (summarized in **Table 1**)  Aberrations in TNF-related apoptosis-inducing ligand (TRAIL)-induced apoptotic signaling in GBMCaspase-8Apaf-1TRAIL-R1TRAIL-R2SmacBidPEA-15c-FLIPBcl-2Bcl-xLMcl-1XIAP
Genes (12): APAF1, BCL2, BCL2L1, BID, CASP8, CFLAR, DIABLO, MCL1, PEA15, TNFRSF10A, TNFRSF10B, XIAP

Column: biomolecules-11-00572.nxml--Encoded_Proteins
Genes (7): BCL2, CFLAR, MCL1, PEA15, TNFRSF10A, TNFRSF10B, XIAP
